Gene lists read by software from the paper's tables and supplementary files (Rummagene). Names were converted to human gene symbols, whatever the organism studied; row order is not kept.

Genes (506): ACTC1, NEXN, VCAN, ATP1A2, LACTB2, CORO1A, AKR1B15, SLC16A7, PHYHD1, PARVA, DLX2, ALDH6A1, KRT6A, KRT77, LUZP2, ITIH3, CXCL3, ADH7, BAIAP2, PFKFB2, AHNAK, EIF1AY, KRT73, OAT, TANC2, EHD2, CYB5A, FGFR1, DES, CALD1, A2ML1, CRYL1, DCN, MIA2, TACC1, PKHD1, MYL6, TSPYL2, ANXA10, PTGR1, VCL, BLVRB, KPNA2, RNF182, SYP, ALDOB, CLIC4, RUFY4, ITIH2, KRT6C, CA2, FASN, ONECUT2, PALLD, DARS2, UMOD, LGALS1, KLK5, TRABD2A, IQGAP3, TUBB2A, SLITRK5, CMYA5, MAB21L2, GRM4, ADAMTS16, SMARCA1, TF, PGA4, CKB, ACTA2, ACTN1, ATP4A, TTC7B, LTBP1, HCLS1, CNTN2, MYO19, EDARADD, ELMOD1, GAB1, SMTN, HADH, COL1A2, IGLL5, AIF1, CIT, HK3, NEFM, CACNA1D, MYT1L, RRM2, LGALS9B, ATP2B4, PLIN5, PPL, ASS1, FABP5, DIXDC1, PPP1R12A, ZNF185, AKR1C1, BAAT, AHSG, RDX, OASL, EPS8L1, ANXA8, TRIM73, SIM1, PKP1, PLOD3, S1PR3, ZNF483, PCDH9, DKC1, GYG1, AKR1C2, SERPINB4, CSE1L, TPM2, CYFIP2, PLG, MYLK, HMGA1, APBB1, MC1R, IGF2BP3, SERPINB12, HBA1, TRPM3, MASP1, PINK1, ABAT, SNCG, SERPINA6, TUBB2B, MCM2, LIMS2, RAB34, ADH1B, A2M, HAAO, PEPD, CFH, ADHFE1, OLFML1, SERPINF1, FGF7, MRC2, SLC36A1, RBMS1, LUM, TUBB6, NOLC1, IMPA2, TRIM29, RBM34, TPM1, ALDH3B2, PALM, SLAMF7, TYROBP, TGFB1I1, ALB, TLN1, WDR62, KRT4, MTFR1L, CD37, COL14A1, EPHX2, ZNF385D, VIM, DENND5A, TNFAIP2, CFB, CLU, PCDH19, STAT1, PDE1B, RCC1, POLR1C, CTNNA2, COL1A1, HP, SYNE1, CTSG, AKR1B10, PBLD, SERPING1, NNMT, PGA3, NRXN1, ACADSB, APOB, CHODL, MNDA, ISYNA1, SELENBP1, TFAP2E, CTXN2, SH3BGRL, C3, ANXA6, TNS1, UCHL1, SLC5A2, WFDC5, GKN2, LLGL2, POSTN, OGDHL, DNAJC2, OPRK1, CP, C1S, RHCG, KNG1, HOXB9, ENGASE, KRT17, AGT, PGM5, PTBP2, MAP7D2, ILK, DHRS7, CHST9, MPP1, CSTB, TMPO, MAOA, ACADM, PYCR1, SLC9A4, GPD1, KRT27, SULT1C4, ATAD3A, CCT2, DOCK2, PDLIM2, EVPL, MUC19, MYH10, ADA, TNS2, TUBB3, LMO3, ACTG2, KRT72, PDGFC, CHN1, GLUL, PDE6B, NME1, IGSF1, MAP6, PDLIM3, DRC7, LMNB1, GPT, DPF1, LYLDT1, MRO, CYSTM1, BLVRA, SHCBP1, ECM1, TDRD12, PNPT1, CA8, TIGD1, COL6A2, BGN, RPS6KA5, ALOX15, HAL, HSPD1, DHRS1, NUCB2, MYH11, NCAM1, CES2, KLK11, GDPD3, PUS1, MECOM, ANK2, PCDH10, APOLD1, CD38, ALDH3A2, KLC3, DSP, TMEM74B, NUP107, LMNB2, TGM3, KLK3, ACAT1, FRMPD4, CA9, IL6, OR10A2, TUBA1A, PCK2, HRG, PLA2G4D, GGH, DPEP2, SLC7A14, SERPINB13, YBX2, TMTC1, ACAA1, KIF1A, SLC14A1, ALDH3A1, PLXDC2, CD247, IRF4, RPS25, TMOD2, FCGR3A, C5, PRPH, CD84, IGL, EVL, MYH14, TPSD1, DPYSL3, AHNAK2, KRT14, CADPS, PAICS, CSRP1, KRT78, NDRG2, RAB3B, SORBS1, NRXN2, CPNE6, DDN, FERMT1, LDHD, SLMAP, MGST3, SULF1, ALDH1A2, ACO2, ARG1, KRT5, LRP2, CKMT2, DSG1, TYMP, CBR1, XRCC2, HADHB, F13A1, KRT79, PRR27, TOM1L2, FLNA, CHRNA1, ITGA6, TTR, KRT40, CFAP221, HAPLN3, MAPK3, KRT15, SULT1A1, KCNMB3, PFAS, PCBP3, KRT23, PLCD1, BHMT, NELFCD, PDLIM7, KRT7, HSP90AA1, PPAT, OLFML3, F12, KIF5C, SULT2B1, LSP1, ENPP2, CASK, RDH12, CD36, GPD1L, MAT1A, THY1, CHGA, DNAAF9, FNBP1, CELF3, C2, CNN1, REG1A, CCR9, RPS4Y1, PPP1R12C, ANXA1, GHRL, NIM1K, FAM216B, POMK, PRSS23, AMBP, BRIX1, HSPE1, MYH16, HCRTR1, DDX31, AKR7L, IL16, CLDN2, B3GAT1, PGBD5, FGB, ACSF2, BZW2, HBB, CAD, CNTNAP2, CARD14, IKZF1, B4GALNT2, AKR1C3, FETUB, DLX1, MYO1B, C9, OR4K2, HPGD, MYRIP, PDIA2, PLEKHS1, IQSEC3, HAP1, TC2N, HMOX1, DDR2, ZNF385B, HSPH1, DSC2, SORD, SMPD3, FGG, TOR1AIP1, GSN, DPEP1, FBLN1, CLVS1, HK1, CPA4, VILL, TFRC, GNAO1, SCUBE1, ACADS, GLIPR2, HLF, REG3G, BPIFB1, NOP56, TAGLN, HSF2BP, PRRG3, SORCS2, DMD, VEGFA, ETFDH, TSPAN4, EPB41L3, CLMP, MTHFD2, CBS, TLE4, DLGAP2, UNC5A, LGALS7B, BANF2, SORBS2, CAMK2B, CCR2, KRT13, SYTL1, SCN9A, EPN3, LTF, SLC37A2, KRT16, PTGDS, VAX2, OGN, CA1, GNAI1, SERPINA7
Column: 41422_2024_1059_MOESM11_ESM.xlsx-S3-Unnamed_2

Genes (663): BAIAP2, TRIM29, CARD14, A2ML1, DPF1, HAPLN3, HSPD1, SORBS1, AKR1C3, KRT4, NNMT, LLGL2, KRT6A, KRT72, PTGR1, DENND5A, SORCS2, CKB, OPRK1, PCK2, SLC37A2, PCDH9, CAD, DNAJC2, AKR1C1, KRT79, APOB, VCL, GC, PPAT, GYG1, TYROBP, TUBG2, DPYSL3, LMNB2, MCM2, PUS1, ANXA8, SNX5, ZNF385D, KRABD2, PLIN5, ADAMTS16, ACAA2, NAPRT, ALDOB, APBB1, HRG, TTR, GALT, HSP90AA1, C1S, VIM, COX4I1, SHCBP1, PGM3, SORBS2, TUBB3, HLF, LACTB2, RPL13, PDCD4, ETFB, ZNF483, HPGD, DES, FKBP8, IGF2BP3, DOCK5, CYP20A1, PCDH10, HEXB, BLVRA, GALE, MYO19, MOB2, RPS15, STAT1, PEBP1, ADA, DDX27, ETFDH, OLFML1, CA8, FGFR1, MYLK, RAP1GAP, AIF1, PALLD, ABAT, KRT78, LGALS1, MVD, NDUFV3, B4GALNT2, ACOT2, TUBA1A, CBS, TUBB2B, NDRG1, MAP2K2, CNN1, BLVRB, MC1R, ECI1, RDX, CTPS1, PTGDS, CES2, BAAT, SULT2B1, C2, COL18A1, PLG, TUBB6, GLIPR2, PRPF3, CYFIP2, ELMOD1, FRMPD4, BCAT2, NEXN, PPT1, HMOX1, EPS8L2, GGH, NME1, AHNAK2, ITIH3, GPD1, SLITRK5, ARG1, ATP2B4, TC2N, CELF3, TNS2, CALU, NCAM1, VAX2, KNG1, NOP58, ACADS, PDLIM2, CTSS, OAT, ANXA10, MAPK3, TNFAIP2, PLEKHS1, EPS8L1, ALDH3A2, ARSA, FBLN1, PSG3, SLC7A6, MYH11, SGSM3, CTNNA2, MECOM, CACYBP, MANBA, GNAO1, AZGP1, RPS6KA5, GDPD3, HP, PAICS, AKR1B15, SERPINB12, KLK11, COL1A1, SERPINB4, SIM1, STAC, RPL37A, MGST3, KRT14, IQSEC3, SMIM22, TMEM129, RBM34, KRT73, FN1, C9, TANC2, SUCLG1, IRF4, TRABD2A, PGBD5, PIN1, SCRN2, HK1, ALDH4A1, MAOA, DDR2, ENGASE, NBN, GNS, MYH10, TNS1, CPNE1, SCUBE1, CTXN2, TTC7B, BZW2, KLC4, RAB3B, THY1, SH3BGRL, RPS25, RNF182, B3GAT1, PIGQ, CSTB, KRT6C, VRK2, RNH1, OGN, PPP1R12C, ADH1B, DAB2, PRSS23, CTSC, NUP155, SF3A2, TMOD2, KRT13, RBMS1, KRT17, SERPINA5, DLX2, CHGA, ONECUT2, TMPO, LUZP2, LTF, EHD2, GBP1, CHST9, PEPD, CASZ1, DPM1, ACADM, NOP56, PLA2G4D, MVK, NDUFS7, ACTL6A, CLU, PBLD, EVPL, CTSG, ACO2, VDAC2, OLFML3, CALD1, SERPINF1, LTBP1, AGT, HMGA1, APOLD1, SLC36A1, SERPINB1, LMO3, ALAD, PCDH19, SYTL1, TFRC, PZP, ALDH1A1, FGB, KRABD1, YBX2, EML4, ASAH1, TF, IFT27, DHRS7, HPX, TAGLN, COL6A3, A2M, DOCK10, DPEP2, IARS2, CXCL3, UBXN1, NRXN2, BANF2, ACADSB, ZNF385B, PGA4, KRT77, ACAA1, TUBB2A, PLCD1, GKN2, TPSD1, MLYCD, EEF2, IMPA2, OR4K2, CPA4, CTSH, SERF1B, SLMAP, COL6A2, PHYHD1, ACAT1, SULT1C4, EDARADD, CADPS, RAB11FIP1, EPB41L3, CA2, HACL2, HK3, PKP1, TMTC1, RHCG, CLEC7A, COL1A2, PDGFC, NEBL, DNAAF9, ATAD3A, MYRIP, HINT2, MPP1, SLAMF7, CMYA5, ALDH3B2, CFH, STIM1, RDH12, DRC7, ASS1, USP14, ATP4A, RCC1, RPL38, SLC25A1, PGM5, F13A1, PRRG3, ITIH2, IGLL5, TPM2, SELENBP1, MTHFD2, IKZF1, CSE1L, BGN, ANK2, KRT40, KRT7, SCD, SERPING1, CCT5, ADD3, DGKI, ANXA5, HAAO, HCK, ALOX15, SMARCA1, LGALS7B, TLE4, MAP7D2, DPEP1, CAMK2B, LBHD1, DDN, OR10A2, KPNA2, MASP1, SLC14A1, LSP1, EVL, PINK1, CFB, NEFM, TYMP, ENPP2, KRT23, MAT1A, ALDH3A1, GNAI1, TGFB1I1, ATP1A2, FGF7, FAM216B, TPM1, ALDH2, ZNF34, IFT56, CD38, ACTN1, CD247, SLC5A2, C18orf32, CCT6A, ABLIM1, SYNE1, EPS8, DCN, ISYNA1, GUSB, ITPKC, ALB, SPHK2, LIMS2, PFKFB2, SYP, SH3GLB2, VILL, MUC19, SNCG, MRO, TGM3, TOM1L2, CFAP221, TOR1AIP1, PC, CHODL, CCT2, GSN, NUP37, SERPINB13, KRT16, LRP2, C4A, EPHX2, PRR27, CACNA1A, WFDC5, NOLC1, MAB21L2, HBB, ITGA6, CD163, MYL6, ARPC1B, RRM2, DSP, HSF2BP, PSTPIP2, REG1A, FERMT1, ALDH1A2, HAP1, CYB5A, PLOD3, OASL, LMNB1, TACC1, VCAN, BRIX1, PRKAA1, PLXDC2, NRXN1, GRM4, ALDH1L1, CRYL1, ECM1, ARHGAP18, RPS28, CORO1A, PDLIM7, PDE1B, NUP107, SLC7A14, C3, PARVA, HSPH1, POFUT1, ADAMTS13, CRIP2, CLIC4, ACSF2, TIGD1, PFAS, HCLS1, PTK6, HSPE1, KRT27, COL14A1, NELFCD, WDR62, SLC9A4, AHSG, TRIM2, CCR2, ECHDC3, MPST, CD84, PRPH, ATP6V1C1, CHRNA1, DKC1, EMC9, GPD1L, NDUFS8, AACS, PARD6A, KLK3, RCN1, RPL35, PYCR1, UNC5A, PPL, OGDHL, TFAP2E, AKR7A2, CP, KCNMB3, KIF5C, IQGAP3, UBAP2, NDRG2, FASN, CC2D1A, AKR1C2, MNDA, KLK5, B3GNT7, F12, TRIM73, S1PR3, ADHFE1, SULT1A1, AKR1B10, NUCB2, CHN1, SCN9A, PABPN1, CACNA1D, CCR9, MPZL1, GHRL, POMK, SULF1, CYB5R1, PDLIM3, PLA2G4F, CSRP1, EPN3, KIF1A, SLC16A7, SSB, DSG1, TLN1, CPNE6, ACTG2, POLR1C, CBR1, FCGR3A, TGFBI, PDK2, B3GALT5, KRT5, MAP6, LUM, MYO1B, IL6, CNTNAP2, ZNF185, HAL, SMPD3, CYSTM1, EIF1AY, DIXDC1, CD37, DARS2, SMTN, DDX31, BPIFB1, FNBP1, GIPC1, CPEB2, AHNAK, PNPT1, EEF1A2, LYLDT1, PDIA2, TMEM74B, FETUB, SORD, BHMT, ADH1A, CA1, ALDH6A1, NAGPA, IL16, NIM1K, KLC3, PALM, ACTC1, MYOF, HOXB9, HADHB, CNTN2, ANXA6, KRT15, METRN, TSPAN4, PPP1R12A, GLUL, FABP5, MGLL, PKHD1, CLDN2, C4B, SPTBN4, HADH, CKMT2, FLNA, HAGH, ADAR, VEGFA, ACTA2, RAB34, RPL36, LDHD, GAB1, DLGAP2, DSC2, ANXA1, RUFY4, CA9, TSPYL2, CRAT, DOCK2, DHRS1, UCHL1, MRC2, CASK, ILK, CD36, ADH7, ALDH1L2, CLVS1, HBA1, IGSF1, DCTN1, LGALS9B, MYT1L, TCP1, PTBP2, PGA3, SERPINA6, CIT, PCBP3, CLMP, POSTN, HCRTR1, DMD, NDUFA7, XRCC2, MIA2, GPT, NCKAP1L, MTFR1L
Column: 41422_2024_1059_MOESM12_ESM.xlsx-S4-Unnamed_2

Genes (670): PLOD3, KRT79, PRRG3, ANK2, HK1, GDPD3, PARVA, MYO1B, LYLDT1, ATP13A1, ENTPD6, ITIH2, ARG1, CRAT, ATP9A, ONECUT2, TRABD2A, ACTA2, OPTN, CHODL, ALB, PCDH10, ZNF483, PRKAA1, EPS8L2, CSE1L, PRR27, TNS1, GNAI1, KRT14, TOR1AIP1, TARS2, CNTN2, LAG3, POLR1C, GBP2, ANXA5, TSPYL2, PARN, F12, TNS2, COL14A1, LTF, NDUFS4, POMK, NEFM, EPHX2, ACTN1, SLMAP, MCM2, PPP1R12A, S1PR3, AKR1C2, CSTB, EEF1A2, PLG, CLIC4, PPP4R4, C4A, ALDH3B2, THY1, ANXA10, LACTB2, ACTG2, ENPP2, COL1A1, DDR2, CPNE6, ARHGAP26, PBLD, CBR1, TMEM74B, SERPINB4, HADHA, DRC7, SERPINB1, LRP2, RPS6KA5, PNPT1, ACAA1, CCT6A, AHNAK2, TRPM3, DNAJC2, CFAP221, TGFBI, PCK2, SLC7A14, MAB21L2, MTHFD2, PFDN4, PSTPIP2, MAP7D2, KLC3, OPRK1, CYB5R1, GCC2, LIMS2, NELFCD, IGLL5, DLGAP2, GGH, FGF7, TACC1, PEBP1, AHNAK, FLNA, RPL4, PRKCSH, DHRS7, CCT2, KLC4, TAP2, HACL2, HCRTR1, SHMT1, TPM2, MPP1, IQGAP3, PFAS, IGF2BP3, TFRC, MTFR1L, RHCG, TGFB1I1, EHD2, NASP, PKHD1, SH3BGRL, KRT18, PPL, TTR, MASP1, LGALS9B, CAD, PALM, LDHD, TUBA4A, IGSF1, ESYT2, GLB1, C4B, DSG1, TRIM29, STX12, HADHB, NDRG1, TFAP2E, IQSEC3, GATM, ABCC6, MYL6B, B4GALNT2, AZGP1, RDH12, SF3A2, WFDC5, BLVRB, ECI2, PC, ADAMTS6, SERPINF1, CP, CPSF6, CPA4, B3GAT1, FETUB, OAT, CLVS1, EPS8L1, SLC9A4, LRPPRC, MBNL1, GAB1, CTNNA2, PSMD3, FGB, NRXN1, LAMB1, KNG1, PGD, UBFD1, TGM3, LMO3, ALDH2, CANX, CNTNAP2, UBXN1, COL18A1, MSI2, TUBB6, ABAT, PIN1, PNPO, STIM1, CKMT2, KLK11, KRT40, PLEKHS1, PPAT, ADAMTS13, NXF2B, KRT27, ALDH3A2, FBLN1, GCDH, SHCBP1, KRT17, LTBP1, DOCK8, OGN, ACSF2, NOP58, C2, PLA2G4D, CMYA5, PDCD4, ETFDH, CAND1, NOP56, HSP90AA1, TYMP, SUCLG1, CA9, AASS, BANF2, HAP1, EVL, XRCC2, PTCD3, RPL13, DDX27, EML4, DPYSL3, BPIFB1, CARD16, IMPDH2, KRT78, HPGD, SERPING1, CYB5A, CASK, DOCK5, CYSTM1, REG1A, PTGDS, SPTBN4, SNCG, RPL3, KRT16, PDE6B, ZNF385B, RCC1, DLX1, SERPINB12, LUM, MX1, VCL, NRXN2, BGN, CCR2, DDN, CD84, PRPF3, TC2N, FAM216B, DGKI, RENBP, MGST3, NOL11, CACNA1D, CLDN2, GNRH2, ASPH, CPEB2, KRABD1, SULT1A4, METTL2B, ABLIM1, STX1A, CAPN2, APBB1, MAOA, ITPKC, NNMT, ATP2B4, SLC16A7, PALLD, DSP, CHRNA1, FN3K, EEF2, IGFBP7, ASS1, ALDH6A1, KLK3, IL16, CD36, TF, KCNMB3, CLTC, PIGG, KPNA2, ARPC1B, COL6A2, HMOX1, NPTN, PDIA2, HSPD1, TAGLN, MYL6, EIF1AY, PDLIM2, LSP1, MYT1L, ALDH1A2, MLYCD, ADHFE1, AK4, ANXA1, DIXDC1, ALDH1A1, PLCD1, KRT5, SULT1A1, CXCL3, CFH, PSMD4, COBLL1, CA2, CAST, AIF1, OR10A2, MUC19, SMPD3, TUBB2A, HK3, FN1, DPF1, C3, FERMT1, OR4K2, TTC7B, LMNB2, ALDOB, FRMPD4, GNS, TIGD1, MCF2L, NLN, OGDHL, HSF2BP, MIA2, SYNE1, TBL2, PUS1, ABCC12, NOTCH1, HK2, SELENBP1, GLIPR2, CBS, CCAR2, TLN1, PAICS, KRT7, BLVRA, VILL, NME1, XPO1, ELMOD1, SH3GLB2, NCBP2, OXCT1, COL6A3, PDLIM3, CLEC2B, MOB2, PZP, HP, TUBB2B, MC1R, NDUFS7, ZNF385D, PHYHD1, C5, DKC1, OLFML1, BAAT, SLC37A2, GHRL, PINK1, RNF182, MRPL53, CARM1, ADH1B, RUFY4, NUP155, EFCAB10, SPDYA, SERF1B, SERPINB13, LGALS7B, PGBD5, HLF, NIM1K, CPNE1, HOXB9, NDRG2, DUOX2, HRG, TNFAIP2, UQCC6, TARDBP, EIF3L, ITIH3, STAT1, AHSG, DARS2, KRT15, IMPA2, PHGDH, SULT1C2, PRCD, PPP1R12C, LMNB1, MACROD1, PCDH9, GYG1, EPB41L3, CAMK2B, RCN1, HPX, ALDH3A1, ATP4A, PTBP2, ACTR3B, AKR7A2, TOM1L2, KRT23, EXOSC10, ATP1A2, CD163, HSPE1, PTGR1, DSC2, TUBG2, IL15, SULT2B1, ANXA6, RRM2, PGA4, GSN, REG3G, ITIH4, MRO, VAX2, SRSF10, CHGA, CHST9, PAK3, YIPF6, CYFIP2, ACAT1, TMOD2, ABHD14A-ACY1, DDX31, VEGFA, KRT13, FGFR1, CACNA1A, CD37, TRIM73, COPB1, BUB3, ALAD, NSF, MYLK, SPATA6L, PRSS23, RPL10A, BHMT, SLC14A1, CA1, GNAO1, AKR1C3, YBX2, DPEP1, DNAAF9, BAIAP2, ADH7, KIF1A, VCAN, CKB, KRT6C, IARS2, DES, HAL, ACADS, DPEP2, HSPH1, AKR1B15, MGLL, G3BP1, EDARADD, KIF5C, CAT, SLC5A2, MAP6, CALD1, DMD, TUBB3, CRYL1, KRT72, ACSS2, SORBS2, CIT, TDRD12, CNN1, MAPK3, MYRIP, ZNF185, MAP3K9, SLFN12L, PCDH19, CCT5, RPS25, HADH, CTSG, DCN, ADH1A, PTK6, AGT, OLFML3, GPD2, PKP1, LGALS1, ACO2, SCUBE1, DHRS1, SLITRK5, STT3B, CLDN18, ILK, GBP1, SULF1, ASPSCR1, FRYL, PLA2G4F, RBMS1, KRT6A, CASP1, MAT1A, PRPH, PEX1, NEXN, DHX15, SIM1, FGG, TMEM9, KRT77, SLAMF7, HIGD1A, SORBS1, A2ML1, SMN2, ALOX15, TMPO, BPHL, KLK5, B2M, ENGASE, TPSD1, SERPINA6, TUBA1A, STAC, RRP1, ISYNA1, CES2, GPD1, HBA1, SYP, NUP107, SYTL1, AKR1B10, HAAO, POR, HAPLN3, RPRD1B, MYH11, SCD, GKN2, PGM5, NDUFV3, HBB, DDAH2, ALDH1L1, GRM4, ACADSB, RRBP1, ACTL6A, IFT56, ANXA8, CELF3, CLMP, UCHL1, AKR1C1, WDR62, APOLD1, PDK2, ADA, GLUL, CADPS, GALE, PGA3, COL1A2, CSRP1, DHCR24, IL6, FABP5, GC, EMC2, DLX2, PDE1B, RUVBL1, RPS15, IRF4, BRIX1, LIG3, ATP6V1C1, EVPL, SERPINA5, ACTC1, PLIN5, CHRNG, NCAM1, TLE4, ECHDC3, CTXN2, PDLIM7, APOB, SLC25A12, ECM1, FNBP1, CLEC7A, GPD1L, UNC5A, VPS4A, EPN3, NSUN2, SYTL2, TMTC1, CCR9, PEPD, KRT73, ACADM, FKBP8, SMTN, CLU, FCGR3A, SUZ12, AMBP, EHD1, KRT4, RAB3B, TPM1, C9, F13A1, GPT, SARS2
Column: 41422_2024_1059_MOESM13_ESM.xlsx-S5-Unnamed_2

Genes (215): TPM1, ELMO1, EPS8L3, ABAT, MCF2L, CARS1, GLIPR2, DLX2, UNC5C, HLA-C, STX3, B2M, MAP7D2, GK, GLB1, SCN9A, PHYKPL, DGKI, ANXA8, ASNS, EXOG, SCUBE1, MYH14, MUC13, DDN, APBB1, CDK5RAP3, NDRG1, NELFCD, AASS, LMCD1, ATP1A2, PCK2, SPTAN1, KRT8, PDLIM3, DPEP2, CLCN3, PIGK, CYB5R2, RHCG, APOB, PINK1, ACTR10, ANK2, B3GNT7, S1PR3, NUCLEOLIN, VPS39, TRIM2, EVL, SNCG, CLIC4, CTSC, KRT15, PGM5, C5, PTDSS2, RASGEF1B, PHGDH, EEF1A2, GALNS, RNF157, ARHGAP18, LGALS9B, CTSA, ARSB, AKR1C1, KLK10, FRMPD4, SELENBP1, HM13, CAMK2D, GATM, NKAIN3, PALM, LUZP2, PABPC4, NCK2, CYP3A5, ECM1, MYT1L, PSMC1, ANXA10, CPA4, SND1, GPD1, CES2, SLC12A5, DARS2, AHNAK2, SMTN, WDR31, FN1, MX1, FERMT3, DGLUCY, TLN2, KRT5, CTSH, CRYL1, UCHL1, PKP1, ALDH1L2, FABP5, CDC42BPG, OLFML1, NIBAN1, HPGD, ESRP2, TPGS2, SMARCA1, TGM2, LMO7, AKR1C2, ALDH3A1, PPL, SPINK1, ERGIC3, MFAP3, SMPD3, HSPA5, NNMT, PZP, COQ6, CA9, MACROH2A2, LGALS1, PDGFC, AK1, MYH10, ACSL1, NSRP1, FOXP1, ADA, LTBP1, OASL, KRT6C, PRKAB1, SLAMF7, CFB, EPB41L3, PLS1, PTMA, ADAMTS13, MPP1, SLC25A13, RENBP, DIXDC1, DYNC1H1, DTNB, HSPA8, PRLR, C18orf32, DPYSL3, KRT18, KRT16, B4GALNT2, C3, NEBL, ENO2, TUBA1A, SORBS2, CAMK2B, PPP2R1B, SLC37A2, EIF2B2, JMJD7-PLA2G4B, DPEP1, PDLIM1, CDH1, LTA4H, CDKN2AIP, GRM4, UPP1, RAB11FIP1, KRT6A, LUM, KRT10, HSP90AA1, TUBB2A, VILL, VEGFA, TES, RNF182, HAL, CBS, PDIA3, ANXA2, GNAO1, COL18A1, ENPP1, MLPH, SNX30, TRIM29, EPHX2, LTF, CCDC88A, PLXDC2, LIMA1, TJP3, TMEM129, RPAP1, KRT80, CHN1, TBC1D10A, NAP1L1, AHCYL1, RPL7A, FAAH2, MYRIP, CYFIP2, SERPINB4, SCRN2, ITGA5
Column: 41422_2024_1059_MOESM14_ESM.xlsx-S6-Unnamed_2

Paper: PMC11909191
